Paper: PMC11335216
Source: Rummagene, which extracts columns of genes from supplementary tables. Genes are given as human symbols even where the study used another organism, and not in the table's order.

Column: 18_2024_Article_5320.nxml-Table_1-Gene_symbol
Genes (5): MX2, PPP2R2B, IPO5, PHB1, ISG15
